Paper: PMC13793582
Source: Rummagene, which extracts columns of genes from supplementary tables. Genes are given as human symbols even where the study used another organism, and not in the table's order.

Column: BLOOD_BLD-2026-033878-mmc10.xlsx-Table_S9-Supplemental_Table_9_Differentially_expressed_genes_between_diagnostic_vs_MRD_tumors
Genes (604): ABCA13, ACAP2, ACSL1, ACTN1, ACTR3, ADAM8, ADCY4, ADD2, ADGRG3, ADISSP, AEN, AFF3, AGFG1, AGL, AGTPBP1, AGTRAP, AHR, AHSP, AIG1, ALAS1, ALDH4A1, AMDHD2, ANAPC4, ANG, ANKRD18A, ANKRD22, ANLN, ANPEP, ANXA1, ANXA3, APC, APOBEC3A, APOC1, ARAP3, ARG1, ARHGAP24, ARHGAP9, ARL5B, ARRDC3, ARTN, ASPHD2, ATP2B4, ATP2C2, ATP5MJ, ATP6V1A, ATP8A1, ATP8B4, AZU1, B3GALNT1, B3GNT5, BACH1, BAIAP2, BCAT1, BCL2A1, BCL6, BLTP3B, BLVRB, BOD1, BPI, BRICD5, BST1, C11orf21, C19orf18, C1orf162, C5AR1, CACUL1, CALCB, CAMKK2, CAMP, CAP1, CAPG, CAPZA1, CASP2, CAT, CCDC163, CCDC32, CCDC61, CCDC82, CCDC9B, CCNA2, CCNB2, CCND3, CD14, CD177, CD2, CD24, CD302, CD33, CD36, CD3D, CD3G, CD48, CD6, CD69, CD82, CD8A, CD9, CDA, CDC20, CDC42EP3, CDCA8, CDKN2D, CEACAM3, CEACAM6, CEACAM8, CEBPD, CEBPE, CENPE, CEP170, CEP290, CERK, CFAP119, CFD, CFI, CHI3L1, CHIT1, CHML, CITED4, CKAP2L, CLC, CLEC10A, CLEC12A, CLEC2B, CLEC2D, CLEC4D, CLEC5A, CLIC5, CMIP, COCH, COL23A1, COTL1, COXFA4L3, CPA3, CPED1, CPNE2, CR1, CREB3, CRISP3, CSF3R, CSGALNACT2, CSTA, CTSH, CXCL8, CYP2S1, CYP4F3, CYTIP, DCBLD1, DDX17, DEFA4, DEK, DEPTOR, DESI1, DIAPH2, DIAPH3, DMXL2, DNAJC30, DNASE2, DNM1L, DOC2B, DOCK11, DYSF, EIF5A2, ELANE, EME1, EMILIN2, EML4, ENG, ENHO, EPM2AIP1, EPX, ERG, ERLIN1, ESCO2, ESD, ESF1, EXOC1, EXOC3L2, EXOC5, F13A1, FAAH2, FAM110D, FAM91A1, FBLN5, FBXL5, FCAR, FCER1G, FCGR2A, FCGR3B, FCN1, FCRLB, FGR, FHIP2A, FHL3, FKBP5, FOLR3, FOSL2, FOXN2, FPR2, FRS2, FRY, FRYL, FUT4, FXYD6, FYB1, G0S2, G6PD, GAGE1, GALC, GALNT5, GARIN5A, GCA, GGTA1, GHRL, GINS4, GLIPR2, GLT1D1, GNAQ, GNG2, GNLY, GPCPD1, GPR176, GPR183, GPR65, GPR84, GSN, H1-0, H1-5, HACD1, HAL, HAT1, HBM, HBQ1, HCAR2, HCK, HCST, HEMGN, HES6, HESX1, HIC1, HIF1A, HIPK1, HK3, HLA-DOB, HLA-DPA1, HLA-DPB1, HLA-DRB1, HLX, HOMEZ, HSCB, HSD17B11, HSPA12A, HTRA3, HYPK, ID3, IFIT2, IGFBP2, IKZF2, IL17RA, IL1B, IL1RN, IMPA2, INHBA, IRAK3, ISG15, ITGA7, ITGAM, ITGAX, ITGB2, IVNS1ABP, JCHAIN, JMJD1C, JPT1, KBTBD7, KCNE3, KCNK17, KCNK5, KDM3A, KDM6A, KIF11, KIF2C, KIN, KLHL6, KNTC1, LAMB2, LBR, LCN2, LGALS12, LGALS2, LILRA1, LILRA2, LILRA5, LILRB2, LILRB3, LPCAT2, LPGAT1, LRRC37B, LRRC75A, LRRCC1, LSP1, LST1, LTAP1, LTF, LY96, LYPD3, LYST, LYZ, M1AP, MACROH2A1, MAGEE1, MAP1A, MAP3K2, MARCKS, MBNL1, MBOAT2, MBP, MCTP1, MED21, MERTK, MGAM, MGAT4A, MICALL2, MIER1, MIER3, MIIP, MIS18BP1, MKS1, MKX, MMP8, MMP9, MNDA, MOG, MORC3, MPIG6B, MR1, MRI1, MRPL49, MRTFA, MRTFB, MS4A3, MSRB1, MT-ND3, MT-ND4L, MT2A, MTMR6, MTPN, MXD1, MYO15B, MYO1F, NAMPT, NAPRT, NCAPG, NCF4, NCMAP, NCOA4, NCS1, NEK7, NEU4, NEXN, NIBAN2, NIBAN3, NKG7, NLRP12, NLRP3, NME8, NPB, NTNG2, NUF2, NUFIP2, NUP58, OLFM4, ORM1, OSBP2, OSBPL8, OSCAR, OSM, P2RY13, P2RY6, PADI2, PADI4, PANX2, PAXBP1, PBLD, PDCD11, PDLIM2, PDZD8, PFKFB4, PGD, PGLYRP1, PGRMC2, PHACTR2, PHF20L1, PHOSPHO1, PICALM, PIK3CB, PILRA, PKMYT1, PKN3, PLAUR, PLB1, PLBD1, PLD1, PLEK, PLEKHB1, PLEKHG3, PLK1, PLK4, PLPPR3, PMP22, POMK, PPIP5K2, PPP1CB, PPP1R3D, PRCD, PRG2, PRG3, PRIM1, PRKAA1, PRKCH, PROK2, PROSER2, PRSS23, PRTN3, PSMC6, PSRC1, PSTPIP1, PSTPIP2, PTAFR, PTAR1, PTBP3, PTGER2, PTPN12, PTPN22, PTPRE, PTX3, PYCARD, PYGL, RAB31, RAB32, RAD51AP1, RASA2, RB1CC1, RBMXL1, RCN2, RCOR1, RECQL, RETN, RFC3, RFLNB, RFX2, RFX8, RGL4, RGMB, RGPD1, RGS19, RHOG, RILPL2, RIN3, RNASE2, RNASE3, RNF14, RNF24, RNPC3, ROCK1, ROGDI, RRM2, RRM2B, RUBCNL, S100A12, S100A8, S100A9, SCAF4, SCARF1, SDC4, SDCBP, SELENBP1, SEMA7A, SEPTIN8, SERPINA1, SERPINB10, SERPINB2, SF3B1, SHISA8, SIGLEC5, SKA3, SLC10A7, SLC11A1, SLC1A5, SLC22A15, SLC24A4, SLC26A8, SLC2A3, SLC38A6, SLC4A1, SLC5A10, SLPI, SMAD3, SMAD7, SMAP2, SMC2, SMIM1, SMIM3, SPAST, SPDL1, SPI1, SPIN1, SPNS2, SPNS3, SPOPL, SRGAP2, SRPRB, SSX2IP, STK26, STMP1, STXBP5, STXBP6, SUCLA2, SWAP70, SYNC, SYNJ1, SYS1, TCN1, TDG, TEAD4, TENT5A, TESC, TET3, TEX22, TFF3, TGM1, THBS1, TK1, TKT, TLE1, TM9SF3, TMBIM1, TMEM101, TMEM140, TMEM170B, TMEM64, TMEM71, TMEM91, TMPO, TNFRSF10C, TNFRSF13C, TNFRSF1B, TNFSF13B, TNFSF14, TOP2A, TOP2B, TPPP3, TPSB2, TPX2, TRAPPC6B, TREM1, TRH, TRIM33, TRIM59, TRIM69, TROAP, TRPM4, TSPAN14, TSPAN32, TSPO, TWF2, TYROBP, UBE2C, UBL3, UBN1, UBR1, UBTD1, UGCG, UHMK1, UHRF1, USF3, USP15, VCAN, VCPIP1, VRK1, VSTM1, WDFY3, WDR36, WWP1, YOD1, YTHDF3, ZAP70, ZBTB1, ZEB2, ZFP91, ZHX2, ZMYM2, ZNF148, ZNF281, ZNF292, ZNF32, ZNF354A, ZNF367, ZNF425, ZNF518A, ZNF543, ZNF581, ZNF738, ZNF777, ZNF800, ZYX
